Paper: PMC11405284 (part 1 of 2)
Source: Rummagene, which extracts columns of genes from supplementary tables. Genes are given as human symbols even where the study used another organism, and not in the table's order.

Column: 41388_2024_3125_MOESM1_ESM.pdf-7-MAPK11
Genes (18): NDC80 SAMHD1 MAPK8 SIKE1 PCGF2 ZEB1 SCG3 PHF23 PSAPL1 ZNF181 TCP11L2 PVR SBSN TOE1 PKNOX2 PELO SERPINB4 SUPT7L

Column: 41388_2024_3125_MOESM2_ESM.xlsx-Fig_S1A-GeneSymbol
Genes (31): KDM8 JMJD1C KDM2B JMJD8 KDM4A JARID2 KDM5A PHF8 JMJD6 KDM5C KDM6B PHF2 KDM2A UTY FBXL19 KDM6A RIOX1 KDM4C RIOX2 HSPBAP1 KDM5B KDM4D KDM3B KDM4E JMJD7 HIF1AN KDM3A KDM4B KDM5D JMJD4 KDM7A

Column: 41388_2024_3125_MOESM2_ESM.xlsx-Fig_3A-HALLMARK_MTORC1_SIGNALING_gene_HUGO_symbol; 41388_2024_3125_MOESM2_ESM.xlsx-Fig_3A-HALLMARK_MTORC1_SIGNALING_gene_HUGO_symbol_1
Genes (200): PSMA3 PDAP1 SLC6A6 CXCR4 GTF2H1 DHCR7 ITGB2 NUPR1 STARD4 HSPA4 TES USO1 DDIT4 RAB1A NUFIP1 ACTR2 NFKBIB HMGCS1 CDKN1A SQLE HMGCR PSMG1 CTSC SORD SERPINH1 YKT6 ACACA SCD PSMB5 CALR CCNG1 MCM4 GSR HSPA9 ATP2A2 CTH RIT1 SYTL2 DHCR24 SLA HSPD1 PNO1 PSAT1 ATP5MC1 EIF2S2 DHFR ACLY RPN1 ATP6V1D PIK3R3 EDEM1 CORO1A QDPR PSMC6 EBP MAP2K3 ACTR3 CFP COPS5 POLR3G TM7SF2 LTA4H GGA2 LDHA XBP1 IMMT SHMT2 EGLN3 IGFBP5 BUB1 NMT1 RPA1 DAPP1 SQSTM1 SDF2L1 PGM1 PSMC4 SERP1 ENO1 MCM2 EEF1E1 HMBS ALDOA RRM2 CANX TUBG1 SC5D TMEM97 LGMN NUP205 GMPS PSPH GPI ADIPOR2 GLRX NIBAN1 P4HA1 TRIB3 TPI1 ABCF2 NHERF1 WARS1 SLC2A1 CDC25A PSME3 INSIG1 PITPNB CCNF MTHFD2 G6PD EPRS1 PLOD2 PSMD12 SEC11A GLA ME1 TUBA4A PPIA DDIT3 PFKL HSPA5 TXNRD1 NFYC VLDLR ADD3 UFM1 HK2 M6PR UCHL5 STIP1 GAPDH GBE1 BHLHE40 PHGDH DDX39A ASNS MLLT11 CD9 PSMC2 FADS2 FKBP2 IDI1 CYB5B AK4 PPA1 ELOVL5 FGL2 PRDX1 ARPC5L HPRT1 SKAP2 GOT1 FDXR CYP51A1 PGK1 ACSL3 TCEA1 LDLR GSK3B STC1 PSMD13 IDH1 IFRD1 ELOVL6 UBE2D3 AURKA SLC7A11 UNG SLC1A5 SLC37A4 SSR1 PLK1 NAMPT RRP9 SLC2A3 PSMD14 RDH11 PDK1 BTG2 TOMM40 FADS1 BCAT1 NFIL3 HSP90B1 CACYBP SLC1A4 TBK1 HSPE1 MTHFD2L ERO1A PPP1R15A CCT6A PNP SLC7A5 TFRC PSMA4 ETF1 GCLC SRD5A1 IFI30

Column: 41388_2024_3125_MOESM2_ESM.xlsx-Fig_5D-ER_stress_genes_HUGO_symbol
Genes (66): RHBDD2 BCL2L13 VCP POLR1A DERL1 BAK1 MCL1 ASS1 WFS1 CHKA HSPA1A TMEM33 HSPB8 INHBE DNAJC10 ATF6B CASP1 OPTN YOD1 HSP90AA1 GADD45G HSPA1B SERP1 HSPA13 ATF4 FGF21 HSPD1 PPP1R15A GADD45A ERN1 ATF1 ATF5 PEX1 PARD6A BID CASP2 HSPA5 XBP1 FICD EIF2AK3 ERMP1 SLC7A11 DERL2 NCK2 PTPN1 ERLEC1 CHAC1 BCL2L12 MBTPS2 TMBIM6 CREB3 LONP1 DDIT3 BAG3 EIF2AK2 TMTC4 DAB2IP DNAJB9 MTM1 COPS5 STC2 ABCB10 VLDLR HSF1 ATF3 HSPA8

Column: 41388_2024_3125_MOESM2_ESM.xlsx-Fig_5D-ER_stress_genes_that_are_in_common_with_KDM4A_target_genes; 41388_2024_3125_MOESM2_ESM.xlsx-Fig_S5C-ER_stress_genes_that_are_in_common_with_KDM4A_target_genes
Genes (26): FGF21 DNAJB9 TM7SF3 TMEM33 ERMP1 PPAN VLDLR RHBDD1 ATF4 PIK3R1 QRICH1 ERN2 AMFR HSPA6 BCL2L1 DDRGK1 HSP90AA1 FICD SERP2 DERL3 CDK5RAP3 ATF2 PEX6 BCL2L2 ERO1A SERP1

Column: 41388_2024_3125_MOESM2_ESM.xlsx-Fig_S5C-ER_stress_genes
Genes (142): ATF6 ANGPTL4 TMTC4 SLC7A11 BCL2L2 ERP29 CHAC1 BAK1 ATF6B MBTPS2 DNAJC10 BCL2A1 RAD1 HSPB8 DDRGK1 RHBDD2 QRICH1 HSPA8 TMBIM6 PARP6 TNFRSF10B HSPA14 TBL2 VLDLR CASP1 HSPA5 ERLEC1 STUB1 HSF1 HERPUD1 DERL3 DAB2IP ERO1A COPS5 AMFR BCL2L13 STC2 CA6 NCK1 BCL2L11 RACK1 BNIP2 PEX1 PTPN2 BBC3 PARP16 NFE2L2 BOK CASP2 SERP1 PPAN CREB3 BCL2L12 CTH HSPA13 BID TM7SF3 POLR1A AGR2 ASS1 VCP CREB3L1 ATF2 BAG3 ATF5 NCK2 HSPA1A OPTN FGF21 RHBDD1 CHKA EIF2AK3 HSPA9 DAXX PTPN1 ERMP1 PACRG BCL2 DERL2 BCL2L15 HERPUD2 LONP1 SERP2 HSPA1B UFL1 SELENOS BCL2L1 FICD BAX PIK3R1 DERL1 BFAR CDK5RAP3 HSPA1L UMOD HSPA6 TMEM33 CCND1 PARP8 PARD6A TMED2 PPP1R15B PIGBOS1 CREBZF PMAIP1 ERN1 PRKN WFS1 YOD1 ATF3 TXNIP SOAT2 HSPA2 RTCB DDIT3 ERN2 PEX6 ABCB10 HSP90AA1 ATF1 GADD45A IL1B VAPB MTM1 MCL1 BHLHA15 TP53 EIF2S1 HSPD1 GADD45G MBTPS1 BCL2L14 INHBE BCL2L10 PPP1R15A OS9 CDCA7 XBP1 EIF2AK2 DNAJB9 ATF4 ABCA7

Column: 41388_2024_3125_MOESM2_ESM.xlsx-Fig_S6B_left-KDM4A_target_genes_that_are_in_common_with_JIB-04_regulated_genes_in_H446_tumors_HUGO_symbols
Genes (651): ROBO3 STK38 NPDC1 NAE1 STX18 GMEB2 NEK3 CWC25 PLCXD2 SNORC EDRF1 ZNF470 LEKR1 PGD MAGOHB ZFYVE19 TINF2 NLRC5 RELT MROH1 EMILIN1 BCL2L2-PABPN1 IL17RB SPATA2 ZNF850 FAM156B GLI1 THBS3 SFT2D1 TUBGCP6 SLC25A12 RNF112 EXPH5 FANCA STAT4 ZNF180 PPP2R3B DZANK1 PICK1 RNASET2 THOC1 DNAH14 ABHD1 ISG15 CALML6 TMEM80 CLK4 ATP5PO GOLGA3 LRSAM1 EXTL1 FGFR1 HIF3A PGCKA1 CACNA1H FBXO41 AK4 FAM149B1 INTS15 RWDD3 HIP1 CERCAM TRAF2 HOXA4 PTCHD4 ADCK1 APBB3 RFX1 RILP ZNF141 CPNE2 AHI1 IGFBP7 GOLGA1 SLC67A1 KLHDC8B FBXL18 TRIM65 PCP2 RIC3 PIDD1 PDE7A CNTNAP5 HYAL3 CACNB4 KIF6 IGHMBP2 RHPN1 GCHFR ZNF891 RPS10-NUDT3 TECPR1 NDUFA3 CCDC174 FLCN SPEF2 TMEM214 FBXW7 NEIL1 CRELD1 FADS3 TRPM6 ZNF830 ZNF169 DNAJC30 TMEM25 CDK11B NKTR DDHD2 MLLT3 KCNA3 COLGALT1 CHODL BAALC NPL SUGP1 CACTIN KIAA0319 TMEM88 RDM1 HCAR2 TRIM11 NAXE FAM180A CASP7 CDH15 ATP8A1 TMEM120B NPNT TTC21A FUT2 SLC10A7 SLC25A51 ZNF57 ZNF214 KCNAB2 DFFB APPL2 PGBD4 WWTR1 AP5S1 RCE1 CHRFAM7A POU4F1 TBCD RLN2 MCOLN2 SPTBN4 IFT80 ZNF337 INSM2 ERMARD TRPM4 LDOC1 ZNF132 ZNF823 WDR62 TRIP10 LRRC17 LMF2 NDOR1 NAA40 ATG4B ENTPD4 RTTN RNF149 HOMER3 MED21 MRPL14 ROPN1 SERINC2 ALG9 ROM1 ZZEF1 AP4B1 WNK2 AP5B1 LSM6 PNKD ZNF124 GGT7 RAD52 SYCP2 HDAC6 SUPT7L SERF1B VPS13C CDH23 TRIM44 CCDC142 ANKRD36 RAB6B PACS2 EIF4E1B NOL11 CD83 ACOT11 ATP7B ZNF44 AP3B2 CSKMT MAPK4 IGSF9B SLC6A3 RNF166 EPHA6 CHST2 ZNF230 SPHK1 CHORDC1 PRMT7 SFSWAP RGPD6 M6PR PNPT1 LYSMD4 HAS2 MFSD12 NOP14 FCHO1 SLC25A37 EXOC3 ZNG1A LPCAT3 PASK COX19 SLC37A2 MCF2L2 SMG5 AMPD3 UBAP2 KLHDC4 ICA1 COL1A2 CALCOCO2 MIB2 ZNF862 TTC31 SLC35B1 UHRF2 GTF3C1 PLSCR4 FAM156A EFR3B FAM135A ARSA PET100 NOG TESK2 TP53I11 TAF1C ABCA3 ELMOD2 CCDC102B NBPF1 CDC42BPB HERC2 ZNF284 BOLA2-SMG1P6 B2M KLHL36 SLC18A2 ARHGEF7 TMEM44 FSTL3 NCBP2 ELOC CEP131 EVL CDK5RAP3 USP20 MECR MRPL33 NDP NEDD8-MDP1 KLC4 B3GNT4 GLYR1 RBL2 ADPGK NPHP1 SCMH1 PRPH CAPG CHRNB4 DISP3 LMO1 ZMYND10 PTK2B FASTKD4 MAP3K10 MAST4 RBM20 BBOF1 ZNF343 ZBTB17 BLOC1S4 MUSTN1 SH2B1 UBR4 CLCN7 TMEM260 LAMC3 KCTD19 NOL9 RPH3A EIF2B4 PGAP2 PGBD2 NRG1 TSGA10 ADAMTS15 TMEM79 HYAL1 NT5C TMEM158 FLYWCH1 PPAN YBX2 MTHFSD MTCP1 CDK11A PFAS PPP1R12C DEAF1 TMEM131 ADAMTS13 ZNF774 CIT ZNF621 SCN4B ANAPC2 CCDC178 CEP162 DMXL2 NRBP2 CHGB CFAP54 RNF151 ENTPD6 ST3GAL3 TMEM132A CHD1L IL6ST DUSP18 EIF2B5 NUP214 NMB APOA1 INHBE DENND4B ZNF444 GPR155 IRGQ PRKRIP1 UQCC6 ZNF594 RP9 TGFBR3 DENND3 ZNF691 TEP1 TRAPPC12 IL12RB1 RPP25L RPLP2 SEMA5B NCAPH2 CCDC77 SLC35E2B PTS TTLL4 ZDHHC21 SLC36A1 PDIA2 POPDC1 AHR SEMA3F ZNF311 MPHOSPH8 SOX2 TMEM147 RTEL1 MSTO1 DHRS1 PRELID3A AP1M2 DNAH2 CHCHD10 PCED1A TIPIN FHOD3 CAMTA1 TCEA2 NPRL2 IQSEC3 VRK3 ZNF577 HTT SUGCT FSTL5 EFEMP1 SLC12A9 PRDM8 CDAN1 NAXD LETM1 ARSB GMIP GRM2 MLH3 SEC61A2 ACOX3 CYP46A1 CTU2 OBSCN F3 ARHGAP33 TRMT9B ING4 TMEM51 DUS2 CNTRL KRT7 BRF1 DDRGK1 TMEM181 CEP104 STK16 PPM1F MAN1C1 STARD9 DRC8 ZC3H8 HECTD4 ACAT1 GLI4 ZNF133 EPB41L4B FGF14 MVD CCDC66 ZNF28 NFKBIB DXO TSC2 EID2B RBM39 LINS1 EFNA4 ZNG1E FAM184A PISD WWOX SRSF11 NOC4L CENPI BMP1 SPHK2 ZBTB7C MYBL1 CHST12 ENOSF1 CAPN10 MLXIP ENGASE SCN3B ZC3H3 SLC45A3 MAU2 RTL10 ECHDC2 ARPP21 ZSCAN22 WDR73 RPS27L SH3PXD2B ANKRD46 PIGG WSCD2 DDC ATIC DDX51 GPRC5C NPTX2 PCSK1 AZIN2 NDEL1 ZC3H18 TCF25 NDUFV1 TMEM243 DENND2C BANP SLC30A3 STRADA RAB11B MANBA PPARD KLRG1 SH3YL1 RABL2B SPDYA CLDND2 SUPT5H LIPG ZNF334 CCDC146 SIRT2 ESYT3 SLC16A7 TXNRD3 ALDH3B1 U2AF1 SLC35C1 SLC16A6 STEAP1 POLL UGGT2 RUBCN STK17A ARSG LSS ENDOV ELMOD1 GLB1L KAZALD1 CRHR2 SMYD4 RARRES1 LRRC14 BRSK1 MTCH2 MAN2A2 HBE1 ZNF550 USF1 NAPEPLD ADAMTS7 DLG2 EML6 ZNF692 NOXA1 DERL3 C6orf136 PITPNM3 HEMK2 FRMD8 SLC22A31 PDCD5 CLPSL2 SMDT1 SEMA7A ARK2C VPS16 PITPNM1 BBS5 CCDC127 HPS4 AMT UBE2O NHLRC3 ZMIZ2 ZNF529 IL17RC PPWD1 RGPD5 DPH1 NHLH1 METTL25 HAUS5 PLAGL1 JMJD1C FBXL6 SUGP2 SNX32 RC3H1 TXNDC15 BCAR3 ACP2 HECTD3 ZNF546 WHAMM PIANP FANCD2 OTUD7A CDH5 VPS45 WHR1 KANSL1 OAZ3 PLLP STK25 WASHC1 RAB11FIP3 ZNF354B HIVEP3 CNTD1 INTS11 GGA1 USP15 CAMTA2 THADA FIBCD1 KCNG1 ARHGAP15 CTC1 IFT172 KHDC1 TRIM16 LRCH3 L3HYPDH AK6 ZNF329 TEX30 ATOH8 DTX2 ELAVL4 QSOX1 IL27RA CATSPERQ TACR2 NXF1 MSRB3 CDPF1 SPATA13 SPRYD4 CNEP1R1 LPL MORN2 PYURF PBLD MTUS1 PPFIA4 BDH1 SLC25A45 CMTR1 ARHGEF4 NEFL SCARB1 THEM4 ZNF485 IMPDH1 LZTR1 RECQL4 ORC2 TMEM178A TFCP2L1 DGKD FREM1 CLVS2

Column: 41388_2024_3125_MOESM2_ESM.xlsx-Fig_S6B_center-SD-70_regulated_genes_in_H446_tumors_HUGO_symbols
Genes (1496): NPY FSTL1 DDX51 RAB12 SH3YL1 COL27A1 USP34 ELMOD1 TRIM52 MYL12A MAMDC4 UGT3A1 MT-ATP8 IZUMO4 PIGP NPTXR PLEKHG4 CLDN7 MNT H2AC4 TNFRSF18 SULF2 PDZD8 PPOX MDN1 LGALS9B KCNH1 EMX1 NEFM TNS2 UPF3A TRIM8 VIM SNURF PEX7 DNAAF4 FOXN2 RAB11FIP2 CNTROB PDE8B ABCA5 PIGBOS1 MRAP2 RFESD ELFN1 SLC68A1 ZNF44 SLITRK3 LGALS9 NAPRT SEMA3C NEURL2 DDX60L SRSF5 SLCO4A1 KBTBD11 THBS4 PTGES3L-AARSD1 TTC23 ZNF791 GCN1 SCGB2B2 RGPD1 DCC NPIPB2 MRTFA RPS6KL1 IRS1 IFT80 ZNF423 RERE RPS4Y1 RAD51B NEUROD6 MUSTN1 TMEM240 ZHX3 ZNRF2 UNKL SLC16A3 PLOD2 SNAP91 CRABP1 LPCAT4 SPDYE2 TANC2 RLN1 NRIP3 MARCHF10 PET100 MEF2B PTPN14 EPB41L2 HRH3 LGALS7 ID3 BEX2 PLAAT3 CNFN PJVK PFDN4 HAPLN2 EME2 ARL10 KAT2A RXRA TRAPPC14 IDNK GLB1L CEP63 EFR3B IER2 POPDC2 HFM1 KCNN1 ALG13 GON4L SCNN1A GDPD5 PDIA5 LCOR ADCYAP1 METRN HUWE1 NICN1 FMO3 GLTPD2 MAP2K6 FBXL14 TRIP10 KMT2B NID1 NEUROD2 S100A4 SLC2A11 ABCA7 TRIO SEC61G IFI44 ITGA2B C21orf140 TRIB2 ODAD3 RPS27L TRIM22 SRRM3 C8orf48 ELN ARHGEF39 PROSER3 MYO1D SELENOO MYRF JAK1 HAPLN1 C1RL KALRN TGFA SLIT1 AKAP13 CRLF1 CCNE1 HYI RAB26 HMOX1 LRRC46 IL12A PALMD EPHB2 ATXN2 ARGLU1 TRIM3 LOX CHN2 ACVRL1 ANXA2 CRTC2 IL13RA1 PLAC8 CIC CARMIL2 ST8SIA2 INHBE CLPSL2 FXYD2 KCNS3 CXCL14 CDH22 GNRH1 FGF14 DRC8 CENPP ATCAY PRLR H2BC12L GLI1 ADGRF3 ILDR2 EIF1AY MIF4GD SLC22A4 DTX4 TMEFF1 TSSK3 GABRB1 ARHGEF3 KMT2A TMEM176A PLAU DNAJC17 TCF20 BCL3 D2HGDH FAM3C HES7 ADAMTS15 STON2 MB21D2 FNDC10 TGFB1 PAGE2 ATP2A3 RPA3 BOLA3 BBX MTHFD1L DAB2 POLR3GL ACAP1 SLC27A3 ACTL8 PRELP DAB2IP RASSF8 DDX39B MELTF GPHA2 ADM SEC14L1 CASZ1 APOL4 NDST1 FIBIN RPS6KA6 CC2D1A CDH5 CDK5R1 BLTP1 HENMT1 CHODL PROX1 NOXO1 EPHA10 CEP41 CAVIN1 CES3 UBASH3B CYBA NDUFA9 ZGRF1 ACBD7 TRABD BTN3A3 PCP4 MAML3 ANGPTL6 AOC1 TMEM17 SLC2A8 ZNF521 ARHGDIG GATA4 CDH15 LRRC69 EMILIN1 POU6F1 BBS1 DIP2A PLCB4 C6orf47 DLK2 GRIN2D GOLGA8A F3 CALCB KDR ADCYAP1R1 FOXN4 CSKMT PARD3B C1orf216 HOMER3 EHD3 CABLES1 AP1S3 EMILIN2 NPAS4 TGFBR3L SEMA6B PKP1 IL33 TAOK1 LTB4R GUCY1A1 ARHGAP31 TESMIN MAP1B GDNF CUEDC1 TRIM66 DECR1 CLTCL1 PAK5 SLC26A4 CEP164 MT1F YPEL1 AIM2 RELL2 LIMCH1 OPHN1 C1S ZIC5 STK17A COTL1 H3C12 VAMP2 SSX2 THBS3 IQGAP3 ITGAM SORBS3 CD101 CACNA1A CACNA1H LGALS7B EIF2AK3 H4C11 GPR173 BST2 SAG BHLHE22 ZNF34 PKP2 ANGPTL7 TAC3 GHDC MAT2A MAGEA9 THY1 KIRREL3 CYP26B1 ZC3H12A ANKRD61 H1-4 CTNND1 REEP6 ZNF70 DOC2A SERTAD2 DOT1L ADGRL1 HSCB PLPPR5 TMEM132E TNFRSF12A SPRY4 SNTG1 FGFR3 ELOVL7 HSPA6 NDUFC2 ZNF264 CDK10 SNX24 SH2B1 DGKI TMEM191B PRRT2 MAPDA ANKMY1 NRXN2 ARHGAP32 TMEM80 KANK4 SMYD5 CLCN6 VSIG10 RALGPS1 CBS LHX6 ESRRB SNORC CCND1 TIAM1 HLA-DMB CPM RIMKLB RBM5 POMK PGAM2 ZBTB10 ZC3H7B STH MTA1 CA14 ZNF236 ADCK5 BGLAP CT45A10 VCY1B RECQL4 CDKN1A MPPE1 CDH24 COL4A5 SLC9A9 GTSF1 HGS FARP2 TUBA3C KCND2 STK25 LAMC3 HLA-DPA1 KLHL27 STK11IP USP20 PKN3 SMIM26 NCOA1 IRF9 MMP28 GLYATL1 SREBF1 DCTN1 SULT1A3 ACKR1 VCX2 HMBOX1 RGPD8 NHLRC3 SP110 MLXIPL ALDH2 ADGRG1 NPR2 NAA16 SERHL2 PCSK4 MRE11 IGFBP5 IRGQ SHISAL2B DUS1L RGPD6 EIF4G3 UROS SP8 GRIN2C CD5 EGFL8 CCL2 EPHB3 SMIM19 FRAS1 OGA ANKRD13B CTNNA2 KANK1 GOLGA8O SLC34A2 CARMIL1 DAND5 PIERCE1 PATJ ZNF391 TONSL CDH18 MCEMP1 CNIH3 LMTK3 GFAP GTF3C1 RGS3 IFI6 FAM9B FUCA1 MT1X AP3B2 SNX14 POR HLA-E H2AC12 EFCAB13 TLCD3B CAPRIN2 CRYBG2 DDC ASGR1 LUM SLC18A1 RAB3A THSD7B OBSCN SRGAP1 MUTYH IRAG2 ANXA1 LMO2 HDAC4 TRADD TRIM16 PILRA S100A3 CPSF4 NBPF12 PTPN18 ZNF582 PSORS1C1 PPP1R16B SIRAL2 TCEA3 ANO8 PPP1R9A ARHGAP27 PLXNC1 TMEM176B TEFM SPOCK3 NME5 ZFHX2 CGN KCNE5 POFUT2 SCD SCG2 DHRS4L2 LRRC17 SGSH TMEM130 BMP6 ZNF596 MORN2 KDM2B RGS6 MBD6 ABHD1 COL9A3 MVD C2CD4C PDE6G VASH1 ABHD11 NINL CLCN5 NLGN2 PTPRN2 ODF2 SYN2 SUGCT CREBBP LCAT CNTN1 KCNN3 KCMF1 MAP6D1 SSX1 ATG16L1 KHDC1L KRABD3 EZH1 ARHGEF10 CACNA1C TMEM135 AKAP14 BEST3 ZBTB16 KIAA1549 GDPD3 DYRK4 IL32 MYO9B ASAH2 WDFY3 DNMT1 CNBD2 PANO1 KIFC2 KCNC3 SOX2 CLIC2 BCL2L1 MCUB RTN4RL2 TPCN1 ELAPOR1 CDK18 KCNA3 VPS52 GSDMB CDK5R2 VCY OXCT2 SEZ6L MXRA8 LACTB2 RPRD2 MEX3A INTS11 FST DKK3 S100A5 CPA4 JMJD7 ADGRV1 VAMP1 CD33 HEXD MTCL2 SLC4A3 MEIS1 AVIL MRRF GPR85 GALNT17 ATP5MF PCNT LEKR1 YBX3 KLHL13 SLC16A8 DOK6 HLA-C CRHR2 GKN2 PLAAT1 PIANP P2RY11 SZT2 HSPG2 LIPG SIK1 ARHGAP23 XAGE1A KCNJ14 DNAAF10 FUBP3 EP400 POP5 CDH20 OR51E1 ELAVL3 PCNX2 AMN CLSTN2 SAP25 NCAM2 H4C12 VPS8 SLC38A8 MTOR FKBP11 MFAP3L ATAD3C DHRS4 ARHGEF11 GRAMD1B TENT5C H2BC12 MAGIX PTCD3 TCEAL7 APOM BCAM CA8 INO80D ANKRD36 NBPF19 PDPN FLRT3 ARID3A ADHFE1 SERTAD1 SEPTIN6 GSDMD UBE2L6 FHOD1 TNFRSF10B PRKCH GDPD1 DPH1 ADAMTS18 EBF3 SESTD1 ZNF517 GRIP1 EVA1A PPP1R17 ARHGAP11B FAM107A STX1B CLEC18A ABHD6 NEDD9 RHPN1 DHRS2 IFI35 UBR5 AFG2A PPM1M PLPP4 KCNA1 GARNL3 FBXO15 SMG5 CAPN15 CRIM1 TMEM163 NKTR GTPBP3 BACH2 EFNA4 ATP1A3 FAM156B SCX ZNF587 TMCO6 LRRC37A2 SMIM22 ZNF337 TNNI1 LMNA SERPINF1 MYCBP2 BRME1 GABRA1 GALNT18 TMEM45A SUSD2 PLCB3 WNK1 PLK3 BRICD5 PPDPFL RGS5 APCDD1 KCNQ5 ZNF460 MT-ND4L IQSEC3 BEND7 GMPR SPON2 PAX5 PLIN5 AKAP17A PLXNB3 PCDHB11 GLI3 ONECUT2 HSPE1-MOB4 FCSK HSPA1B HSPA1A FBF1 TCEAL6 PHACTR2 NKAIN1 BCL9L KIF6 GRM8 FBLN5 SAXO2 CACNA1E DCN THRSP IFI44L GALNT5 PCSK1N NRL IER3 LPP ZBTB44 AMPD2 ANKRD6 MMP2 RARRES1 MAD1L1 BCLAF3 SEPTIN3 RPGR EIF4E1B KRT18 RPS10-NUDT3 ZSCAN5A PEMT CCNB3 PKMYT1 LGALS1 AGRN TUBB4A NTS LGALS3BP PTGER3 ST8SIA1 MSTO1 CCDC136 MDGA1 MOXD1 COMMD6 FOXRED2 PHLDB1 CCDC134 GPR157 NNMT CELSR3 AKR1C1 CDH11 RBM6 SPAG4 ITM2B S1PR2 QKI ZNF699 ASS1 COL4A6 ZDHHC11B TAS1R1 CIB4 DUSP26 ZNF827 INSM2 SYT5 HSBP1 FBLIM1 TMCC1 TRAIP ST14 L3HYPDH ETFB LIN52 CRACD IGFBP7 USP9X SYN3 NNAT CORO7 CRAMP1 EVA1B STKLD1 ADCK2 GPR3 C16orf95 DBI CDH23 SEMA4F LEPR LRRC55 LZTR1 RPL36A-HNRNPH2 KRT15 SNAPC4 CFAP92 VGF C14orf180 KIAA1549L ADAM11 ARHGDIB SH3BP1 FRMD4B BCL2L2 METTL23 CASKIN1 CCN4 PNISR SULT4A1 VPS36 RPS29 MT1E TMEM158 FOSB OSBPL5 CXorf49 RPL17-C18orf32 CTAG1B ABCC10 ENHO PLEC TNFRSF11A LRRC18 ASXL3 WDR19 MAMLD1 CCDC174 PDE4B ATG16L2 ARFRP1 EBF4 ITGA6 ZCWPW1 CAV1 EAF2 MID1 PRRT4 RGS4 LRRC45 PTX3 INPP5D CHRD SLC30A3 BCL2L12 ATP6V1B1 PVRIG MGAT5 POLD1 PRICKLE4 MICOS10-NBL1 NID2 ZNF224 H2AC17 FANCG MX1 C3orf62 H2AC7 BCO2 SLC46A3 HTT CHRDL1 ABCD1 PLAGL1 LRFN5 PLXND1 SFXN5 TRIM67 SLC30A1 SALL2 GALNT8 ZNF141 NPTX2 NDUFC2-KCTD14 FKBP10 PLCXD3 ZFHX3 NFIX ZFPM2 ZFYVE27 CCDC85A INTS6L ZNF20 CELSR2 GPC2 BLK ZNF782 SLC27A1 OAS3 ACSL6 HCRTR1 TMEM91 ARHGAP4 NOVA2 COL6A2 HEG1 LIMA1 EXPH5 EFHD1 MMP16 SYNPO ROBO3 FNBP4 PMP22 NDUFAF8 NOTCH2 PBX4 NPEPL1 CPS1 ZNF234 DOK5 AMER2 SLC8A3 HIPK2 LRCH4 RAMAC IGIP CEMIP2 ARB2A TRIB1 FOSL1 SLC14A1 MARCHF1 CLVS1 VMO1 SLC45A2 VCX ALMS1 ACP6 LY6G5B MAST1 REC8 ZNF738 SMIM14 CNNM2 HIVEP3 FCN2 PPP2R2C MKNK1 GNG11 ITM2C PLP1 SLC1A3 PTPRE CNTNAP3B NPFF FGFR2 SHISA2 KATNAL2 DYNC2LI1 KIF21B SLC13A4 STK32B KIF5A CLDND2 CHD3 CATSPERQ UBE2E2 MIGA2 ZNF385A SYNE2 SAXO6 FAM133B KAZN RFLNB DYNC1H1 CAMKK1 KRT10 CHAC1 ZNF333 KCNK12 PC CHRNA1 HBM MED23 RAB40B CCDC32 TNK2 CAVIN2 KLHDC4 MYT1L CMPK2 ARTN PNKP METTL25B FAM227A IFI16 ANG CDK5RAP3 KRT5 FEZ1 FREM1 ANKRD23 SST RNF181 TSHR ZNF607 KMT2D MR1 KLF2 PKDCC SEMA3A ST20-MTHFS F8 TAPBPL NFAT5 IMMP2L TLX2 SPINK2 NPPC MTCP1 EPHA6 TATDN3 ATP13A1 LRRC4B HLA-DPB1 HIF3A NBEAL2 FLG IFITM3 BGN GNAI1 CD52 SLC38A1 APC2 ZNF90 MAGEA9B JAZF1 H2AB2 MGAT2 ATP5ME G6PC2 FAT1 XAGE3 AKR1C3 C7orf57 ARHGAP15 RHBDL3 MYCL TRIM46 RBM17 SLC5A3 CSRNP1 PCDH1 LYPD6B POU2AF1 SHISA9 PRRC2B LIF TBC1D3C YBX2 ATP5F1E AMT DMXL2 PLK2 CLDN4 IL40 BLNK DAPL1 SLC38A10 PTPN23 ERC2 TXNDC17 CA5B SGIP1 MYSM1 CA4 HESX1 HLA-B PHYHIP INSM1 CTAG1A TRABD2A RHBDD1 PFKM TPBGL NPIPA5 SSX3 ESRRG PSD ZNF525 KDM7A ZNF251 MMP17 BOLA2B PTPRK C9orf85 AXDND1 OGT CACNA2D4 SLC12A5 FIMP1 HES1 PRSS16 NUDT18 CFAP119 C1R SYTL1 MSS51 SLC25A21 FMOD B9D1 PTK2B AGER GADD45B CHURC1-FNTB CD248 PARP10 TRIM45 ZMAT4 TMEM92 RASD1 LAMP5 RNF217 H2AC21 SLC25A48 KIF26A NINJ1 MLXIP HIC1 C1orf159 PSMG4 BCL9 CELF4 NCBP3 DISP3 RBFOX3 NBPF9 CALCA TRIM54 RARG CHRNB1 DDTL GPR12 SBF2 GABRB3 PUDP BAIAP2L2 FXYD3 CAMK4 GPR68 DMD SMOX ZSCAN18 GEMIN6 COX17 SOCS1 TSSK2 SLC25A34 KRT31 GFRA2 KLHL11 SFRP1 TCF25 ATXN2L GSDME ADAT2 BRSK1 ZACN TBC1D3L IFIT1 SPHK1 NCAN AKAP7 SPNS3 APOBEC3B SERINC5 ACADVL GNG10 KIF1A SORL1 ITGB1BP2 ADRB1 NIPAL1 SPNS2 ANKRD33B EPHB6 S100A10 SMTNL2 LYRM9 GDF11 ARRDC1 ATAD3B LMO3 SPG7 FAM43B ACRBP ZFYVE21 RNF213 STXBP6 IMMP1L DRC2 TSPAN12 HS3ST1 ARRB1 EIF5A2 SUSD6 CARD10 A1BG ITPR1 BOLA2 SYCE3 SEM1 TRAF3IP2 SLC8A2 NBPF11 SNAPC5 RIBC1 MAFK ZNF559-ZNF177 TSC2 SOBP ENDOV SCG5 DAAM1 TM4SF18 IL23R RNF112 DDB2 GABRA5 GAGE2A SLC37A2 CBL NFKBID MUC15 TESC ERMARD NANOS1 SDF2L1 FOS EPHA5 SLN SLC25A27 AKAP8L NOS3 SNX8 AGO3 APOBEC3C SPRN PPP1R14C OLFM2 FBXL18 FBRSL1 ACTG2 SYCP2 MOGS SLC75A1 SLC5A6 FN1 SNCAIP FABP3 VPREB3 TRPV1 GADD45A HAGHL CRYM ZNF652 BCL11B PTDSS1 NPHP4 ATF6B STIMATE-MUSTN1 RERG ASCL1 HTRA1 SNX32 GPR160 CAMSAP3 FAM111A RAB3C CFAP276 SLC25A20 WDR81 TP53INP2 STK32A UNC79 SHANK2 FABP5 NBPF15 AGPAT4 MCF2L EDA2R PPP1R14A ACACB GAS6 SLC4A2 S100A11 PLD2 MAGEA11 WFDC2 TSPAN5 ULK4 CHCHD7 AMOT DERL3 PHLDB2 UVSSA DNAJC6 AAK1 PLEKHG5 PASD1 DCHS1 PUS1 KCNJ12 PTBP2 PMEL TGFB2 NPR1 KDM5D QTGAL PTGR2 RRP1 PACC1 ZNF836 SOX13 ANK2 ZGLP1 ATP8B3 NHLH2 GOLGA8N FBXL17 PRRT1 DSCAML1 ATP6V0A1 ZNF7 HLA-A SDCCAG8 EMC6 SPRY2 BEX4 MROH1 SGK1 NFATC4 POLR2J3 SHOX2 ZNF684 BHLHE41 RIN2 TKTL1 CALML4 NCAPD3 AJM1 HCAR2 VWA5B2 FGF5 ETNK2 ZIC2 MMAA SLCO4C1 PCDHGA11 OCIAD2 VWCE BARX1 EMB ZNG1F SYPL2 MUC1 POU4F1 EPB41L4A OSBPL3 TEKT3 NR2C2 LBHD1 CDKN1C LY6G5C EEF1A2 SSX2B CCDC122 BORCS8-MEF2B GPRC5B TMEM120B ACOT11 MAST3 CLU ZNF93 PRR22 EPHB1 ALG10B VPS13A TMEFF2 UQCC5 PMCH HINT2 RAB6B CHST7 RGPD5 ID4 ZNG1E GOLGA8B GALK1 NEIL1 PARL ADM5 CEMIP COX16 PDCD5 FGFRL1 GNA15 CYP27B1 ZBTB7C SHC2 TRPA1 RFX2 CCK RXRG WWC1 SOX18 PPFIA3 CATSPERD PLXDC1 CNN1 CCDC66 ZNF514 GJD3 MAP3K7CL TSPAN18 ACCS PABIR3 DEFB123 PRKAG2 CENPF ZFTA PCYT1B PDGFRB CDH12 MANF RMND5A LRP1 NEURL1
